Paper: PMC6485218
Source: Rummagene, which extracts columns of genes from supplementary tables. Genes are given as human symbols even where the study used another organism, and not in the table's order.

Column: jcav10p1550s1.xlsx-Table_S3-Unnamed_1
Caption: Supplementary tables  Click here for additional data file
Genes (19): POLN, INSM1, INCA1, CDK14, FBXO31, USP2, MDFIC, CUL3, CDK4, CDK1, CDK6, CDK13, FBXW7, PTCH1, CDKN1A, HDAC3, CDK5RAP3, CDK2, CDK12

Column: jcav10p1550s1.xlsx-Table_S3-Unnamed_3
Caption: Supplementary tables  Click here for additional data file
Genes (15): FBXO31, CDKN1A, CDK4, INSM1, MDFIC, CDK6, PTCH1, HDAC3, CDK2, CDK5RAP3, USP2, INCA1, CUL3, FBXW7, POLN

Column: jcav10p1550s1.xlsx-Table_S3-Unnamed_12
Caption: Supplementary tables  Click here for additional data file
Genes (28): TP53, YWHAZ, BCL2, TP73, GZMB, YWHAG, DYNLL1, BID, TP63, PPP1R13B, PPP3R1, YWHAQ, PPP3CC, DYNLL2, E2F1, BAD, BMF, YWHAB, PMAIP1, YWHAH, NMT1, CASP8, MAPK8, SFN, BCL2L11, TFDP1, YWHAE, TP53BP2

Column: jcav10p1550s1.xlsx-Table_S3-Unnamed_14
Caption: Supplementary tables  Click here for additional data file
Genes (27): YWHAB, YWHAZ, GZMB, BCL2L11, TP53BP2, PPP3R1, DYNLL2, BID, YWHAE, YWHAH, TP53, PMAIP1, BCL2, BAD, MAPK8, E2F1, DYNLL1, TFDP1, YWHAQ, YWHAG, TP73, CASP8, PPP1R13B, NMT1, BMF, PPP3CC, SFN

Column: jcav10p1550s1.xlsx-Table_S3-Unnamed_23
Caption: Supplementary tables  Click here for additional data file
Genes (26): CTNND1, CTNNA1, CTNNA2, PTPRT, FXYD5, PTPRM, OLFM4, CD2AP, TBC1D2, EPCAM, VCL, PSEN1, CTNNB1, CD46, MMP24, CDH13, PROM1, AKAP5, CTNNAL1, NDRG1, TRPC4, CDK5R1, APC, ANK3, JUP, P2RX4

Column: jcav10p1550s1.xlsx-Table_S3-Unnamed_25
Caption: Supplementary tables  Click here for additional data file
Genes (25): PROM1, FXYD5, CTNNAL1, PTPRT, JUP, VCL, CDH13, APC, TRPC4, TBC1D2, CD2AP, MMP24, CD46, OLFM4, ANK3, CTNNB1, NDRG1, CTNND1, P2RX4, AKAP5, PTPRM, CTNNA2, PSEN1, CTNNA1, CDK5R1

Column: jcav10p1550s1.xlsx-Table_S3-Unnamed_34
Caption: Supplementary tables  Click here for additional data file
Genes (25): THBS1, C6orf15, HSD17B12, LRRC15, ITGA4, PLEKHA2, ITGB3, MMP13, FSTL3, IGFBP5, CTSS, VEGFA, IGFBP3, SDC4, THBS4, CTSK, ITGA3, ITGB1, CCDC80, ITGAV, MYOC, SFRP2, FBLN1, SSC5D, CCN2

Column: jcav10p1550s1.xlsx-Table_S3-Unnamed_36
Caption: Supplementary tables  Click here for additional data file
Genes (22): HSD17B12, IGFBP3, CCDC80, ITGA4, SFRP2, THBS4, THBS1, FBLN1, ITGA3, ITGB1, PLEKHA2, CTSK, FSTL3, CTSS, SDC4, ITGAV, IGFBP5, MMP13, ITGB3, MYOC, CCN2, LRRC15

Column: jcav10p1550s1.xlsx-Table_S3-Unnamed_45
Caption: Supplementary tables  Click here for additional data file
Genes (20): CALB2, GJB4, GJA5, GJB2, PANX1, GJC2, GJA4, GJB3, DBN1, PANX2, SPECC1L, GJA3, GJA1, GJD2, TJP1, GJB5, GJC3, GJB1, GJB6, GJC1

Column: jcav10p1550s1.xlsx-Table_S3-Unnamed_47
Caption: Supplementary tables  Click here for additional data file
Genes (16): GJB4, GJB2, GJA3, GJB3, PANX2, GJB5, GJC1, GJB1, CALB2, PANX1, GJA1, GJB6, GJA5, DBN1, GJA4, TJP1

Column: jcav10p1550s1.xlsx-Table_S3-Unnamed_56
Caption: Supplementary tables  Click here for additional data file
Genes (18): AURKC, RPS6KA5, CCNB1, PRKAA2, CDK2, PRKCB, PRKCA, HASPIN, AURKA, BAZ1B, VRK1, JAK2, RPS6KA4, PKN1, PRKAA1, CDK1, AURKB, CHEK1

Column: jcav10p1550s1.xlsx-Table_S3-Unnamed_58
Caption: Supplementary tables  Click here for additional data file
Genes (16): PRKAA2, PRKCA, HASPIN, AURKB, JAK2, PKN1, AURKC, RPS6KA5, RPS6KA4, VRK1, CCNB1, CHEK1, BAZ1B, AURKA, PRKAA1, CDK2

Column: jcav10p1550s1.xlsx-Table_S3-Unnamed_67
Caption: Supplementary tables  Click here for additional data file
Genes (28): FLCN, SIRT1, UBR2, TIPE1, BMAL1, ATM, RNF152, FNIP1, TSC2, MAPKAPK5, DDIT4, GSK3A, DEPTOR, MTM1, HIF1A, TMEM127, EPM2A, UBR1, TSC1, PDCD6, NPRL2, PRKAA2, NPRL3, PRKAA1, DEPDC5, AKT1S1, SH3BP4, STK11

Column: jcav10p1550s1.xlsx-Table_S3-Unnamed_69
Caption: Supplementary tables  Click here for additional data file
Genes (25): DDIT4, UBR1, TMEM127, HIF1A, TSC2, RNF152, MTM1, MAPKAPK5, PDCD6, EPM2A, BMAL1, ATM, GSK3A, UBR2, PRKAA2, PRKAA1, DEPDC5, SIRT1, SH3BP4, FLCN, TIPE1, AKT1S1, TSC1, FNIP1, STK11

Column: jcav10p1550s1.xlsx-Table_S3-Unnamed_78
Caption: Supplementary tables  Click here for additional data file
Genes (20): SACK1A, FGFBP1, ADAM8, C1orf116, MAOA, PRSS22, SDR16C5, SH2D3A, LAMA3, TMEM45B, TGFA, CLDN7, AMPD3, DAPP1, MST1R, SEMA4B, C6orf141, LAMC2, LAD1, AREG

Column: jcav10p1550s1.xlsx-Table_S3-Unnamed_80
Caption: Supplementary tables  Click here for additional data file
Genes (17): CLDN7, TGFA, LAMA3, LAD1, SH2D3A, FGFBP1, LAMC2, SEMA4B, SACK1A, AMPD3, AREG, DAPP1, ADAM8, PRSS22, MAOA, TMEM45B, MST1R
